Source: Rummagene, which extracts columns of genes from supplementary tables. Genes are given as human symbols even where the study used another organism, and not in the table's order.

Genes (63): BMP2 MYO15A SGPP2 CCL2 CXCL6 IER3 IL32 MAFF GCK TBC1D2B HSPB8 TFPI2 RRAD CBFA2T2 NFKBIZ CTSK FMN2 NFKB2 IPO7 SDC4 CXCL8 REL UBE2E1 USP43 ATF3 TNC UBD TRAF1 CCL20 DHX58 TNFRSF9 PTX3 STX11 EFNA1 CXCL3 CCL7 CSRNP1 NFATC1 RELB ADAMTS9 CCL4 CD83 TNF HMGN1 ZNF443 ETV5 CXCL1 NR0B1 INHBA JUNB NFKBIA SIAE N4BP3 SPAG8 SELE GADD45B CXCL2 STON1 TNFAIP3 DNAJC6 CXCL10 GPR20 SRCIN1
Column: supp_gks916_nar-01360-v-2012-File016.xls-IL-1_dependent_genes-Unnamed_1
Caption: Supplementary Data

Paper: PMC3592411
